Paper: PMC10954361
Gene lists read by software from the paper's tables and supplementary files (Rummagene). Names were converted to human gene symbols, whatever the organism studied; row order is not kept.

Column: SCI2024-6693292.nxml-Table_1-Genes
Genes (8): BGLAP, BMP2, DLX5, GAPDH, IL32, RUNX2, SP7, SPP1
